Paper: PMC6282963
Gene lists read by software from the paper's tables and supplementary files (Rummagene). Names were converted to human gene symbols, whatever the organism studied; row order is not kept.

Column: PSC-24-na.nxml--Formulation; PSC-24-na-s001.docx-2-Lipid_formulation
Caption: of 40 mol% DODEG‐4, 20 mol% DOTMA, and 40 mol% DOPE (formulation F7, Table **1**)  Molecular composition of lipids used for liposomal formulations F1 to F9 for the preparation of surface targeted and bimodal lipopolyplexes. Liposomes were made up to a total concentration of 1 mM lipid and subsequently diluted with de‐ionised water to give the appropriate concentrations for the preparation of lipopolyplexes (100 μM unless otherwise noted)F1F2F3F4F5F6F7F8F9
Genes (7): ATP5PF, F2, F3, F5, F7, F8, F9
